Paper: PMC10791579
Source: Rummagene, which extracts columns of genes from supplementary tables. Genes are given as human symbols even where the study used another organism, and not in the table's order.

Column: 41587_2023_1734_MOESM3_ESM.xlsx-Supplementary_Table_1-Unnamed_0
Genes (7): TRD IGH TRB TRA TRG IGL IGK
